Source: Rummagene, which extracts columns of genes from supplementary tables. Genes are given as human symbols even where the study used another organism, and not in the table's order.

Genes (12): AHR, AIP, ARNT, ARNT2, CYP1A1, CYP1B1, ESR1, HSP90AA1, HSP90AB1, MAF, OCA2, PTGES3
Column: KBIE_12_2006953.nxml--Gene
Caption: genes related to the AHR gene in at least one dataset was different in **Table 2**  The expression of AHR and related genes in GEO data setsPAHRCYP1A1ARNT2HSP90AA1ARNTAIPPTGES3HSP90AB1CYP1B1ESR1MAF

Paper: PMC8810191
